Paper: PMC13527577
Gene lists read by software from the paper's tables and supplementary files (Rummagene). Names were converted to human gene symbols, whatever the organism studied; row order is not kept.

Column: v1.xml-Table_1-Gene
Genes (10): FN1, SRGN, IDH1, CCN1, GSTA1, ZCCHC17, DBI, GAPDH, NPTX2, CREG1
